Source: Rummagene, which extracts columns of genes from supplementary tables. Genes are given as human symbols even where the study used another organism, and not in the table's order.

Genes (52): AQP12A, CALML6, CCDC50, CDR2, CFAP74, CGNL1, COL18A1, CYP4V2, CYRIB, EEF2K, ELOVL6, F11, FAM149A, FSD2, GABRD, GALR1, GCOM1, GLIS3, GNB1, HIPK3, IRGM, KIF1A, KLKB1, LILRB5, LYSMD4, MAPKAPK5, MOSMO, MYZAP, NCKAP5, OR2Y1, OR4B1, PDZD9, PHACTR2, POLR3E, PRKCZ, PTPRJ, PTPRM, PTPRT, RNF135, SHCBP1, SLC1A1, SMIM3, SRSF11, TMEM52, TRIML1, TRIML2, UQCRC2, UTS2B, VRK3, VWA3A, ZNF300, ZNF473
Column: supp_ddt540_ddt540supp_table5.xlsx-Table_S1_full-Gene
Caption: Supplementary Data

Paper: PMC3929090
